Paper: PMC8217035
Gene lists read by software from the paper's tables and supplementary files (Rummagene). Names were converted to human gene symbols, whatever the organism studied; row order is not kept.

Column: 10911_2021_9486_MOESM10_ESM.xlsx-mhEC_markers-gene
Caption: Ind #7 datasets, [20] (Supplementary Fig. S14A, B, C, and D and Supplementary File **10**)  Supplementary file10 (XLSX 102 KB)
Genes (887): ABCC3, ABHD11, ABHD5, ABRACL, ACOT1, ACSL1, ACTA1, ACTA2, ACTB, ACTG1, ACTG2, ACTN1, ADAMTS1, AEBP1, AGR2, AHNAK, AHR, AIF1, AKR1B1, ALCAM, ALDH1A3, ALDH2, ALDOC, ALOX5AP, AMOTL1, ANGPTL4, ANK3, ANO1, ANPEP, ANXA1, ANXA2, ANXA3, APOC1, APOD, APOE, AQP3, AQP5, ARC, AREG, ARG2, ARHGDIB, ARHGEF40, ARL4D, ARL5C, ARL6IP1, ARRDC4, ASF1B, ASPM, ATF3, ATF5, ATOX1, ATP1B1, ATP2B1, ATP6V1B1, AURKB, B2M, B4GALT1, BAG3, BAMBI, BARX2, BASP1, BATF, BBC3, BBLN, BCAM, BCL10, BCL2L1, BGN, BHLHE40, BHLHE41, BIK, BIRC5, BSPRY, BTG2, BTN1A1, BUB1B, C1QA, C1QB, C1QBP, C2CD4B, C3, CA2, CACYBP, CALCA, CALD1, CALM1, CALML3, CAPG, CAPN8, CAPSL, CAV1, CCDC141, CCDC34, CCDC71L, CCL11, CCL20, CCL4, CCN1, CCN2, CCN5, CCNA2, CCNB1, CCNB2, CCND1, CCND2, CCR7, CD14, CD2, CD200, CD3D, CD3G, CD47, CD52, CD68, CD74, CD79A, CD82, CD83, CD86, CD9, CDA, CDC20, CDC25B, CDC42EP3, CDC42EP4, CDCA3, CDCA5, CDCA8, CDCP1, CDH1, CDH13, CDH3, CDK1, CDKN1A, CDKN3, CDO1, CEBPB, CELF4, CENPA, CENPE, CENPF, CENPM, CENPV, CENPW, CEP55, CGN, CHCHD10, CHI3L1, CHKA, CHPT1, CIB1, CITED1, CITED2, CITED4, CKAP2, CKAP2L, CKB, CKM, CKS2, CLDN10, CLDN3, CLDN4, CLDN7, CLEC4D, CLIC4, CLSPN, CLTB, CLU, CMTM7, CMTM8, CNN1, CNN3, COL12A1, COL4A1, COL4A2, COL7A1, COL8A1, COL9A3, CORO1A, COTL1, COXFA4L2, COXFA4L3, CP, CPNE8, CRABP2, CRB3, CREB5, CRIP1, CRIP2, CRISPLD2, CRYAB, CRYM, CSF1, CSF3, CSN1S1, CSN2, CSN3, CSRP1, CST3, CSTB, CTLA4, CTNNB1, CTNNBIP1, CTSB, CTSC, CTSD, CTSH, CTSS, CTSV, CX3CL1, CXADR, CXCL12, CXCL14, CXCL16, CXCL2, CXCL3, CXCR4, CYB5A, CYBA, CYBB, DAPK1, DBI, DCLK1, DCN, DCTPP1, DDAH2, DDIT4, DDX39A, DEFB1, DGAT2, DHFR, DIAPH3, DLGAP5, DLL1, DMKN, DNAJA1, DNAJB1, DNAJB4, DNAJB9, DNAJC12, DNMT1, DPYSL3, DSG2, DSP, DST, DTL, DUSP1, DUSP10, DUSP14, DUSP16, DUSP2, DUSP5, DUSP6, DUSP7, DUSP8, DUT, DYNLL1, EBP, ECM1, ECRG4, ECSCR, EDN1, EFHD2, EFNB1, EGR1, EGR2, EHD1, EHF, EIF5A, ELAPOR1, ELF3, ELF5, ELN, EMP1, EMP3, EPCAM, EPHA2, ERBB3, ERRFI1, ESCO2, ESR1, ETS1, ETS2, EZH2, EZR, F11R, F3, FABP4, FABP5, FAM107B, FAM25A, FAM3C, FAM43A, FAT1, FBLN2, FCER1G, FCGBP, FERMT1, FGB, FGF1, FGFR1, FGG, FHAD1, FHL2, FKBP11, FLNB, FLNC, FMO2, FMOD, FOLR1, FOS, FOSB, FOSL1, FOXA1, FOXC1, FRMD4B, FRMD6, FST, FSTL1, FTH1, FTL, FXYD2, FXYD3, FXYD5, G0S2, GADD45A, GADD45G, GAS1, GAS6, GATA3, GCLC, GCLM, GCNT2, GDE1, GEM, GINS2, GIPC1, GIPC2, GJA1, GJB2, GJB3, GJB4, GLRX, GLUL, GM2A, GMFG, GMNN, GPR183, GPX1, GPX3, GSN, GSTM3, GSTM5, GSTO1, H1-0, H1-2, H1-3, H1-4, H1-5, H2AJ, H2AX, H2AZ1, H2AZ2, HAS2, HBEGF, HELLS, HEPACAM2, HES1, HILPDA, HJURP, HLA-DMA, HLA-DQA1, HLA-DQB1, HLA-DRB5, HMGB2, HMGB3, HMGCS2, HMGN2, HMGN5, HMMR, HMOX1, HP, HSP90AA1, HSP90B1, HSPA1A, HSPA1B, HSPA5, HSPA8, HSPB1, HSPB8, HSPD1, HSPE1, HSPH1, HTRA1, ICAM1, ICOS, ID1, ID3, ID4, IDH2, IER3, IER5, IFFO2, IFITM2, IFITM3, IFRD1, IGFBP2, IGFBP3, IGFBP5, IGFBP7, IKZF2, IL11, IL17B, IL1B, IL1RN, IL24, IL7R, INHBB, INPP4B, IRF8, IRX1, IRX2, IRX3, ISG15, ISG20, ITGA6, ITGB4, ITIH2, ITIH5, ITPKC, JAG1, JUN, JUNB, JUND, JUP, KCNK1, KCNK5, KCNN4, KCTD1, KCTD12, KIAA0040, KIF11, KIF15, KIF20B, KIF22, KIF23, KIF4A, KIF5C, KIT, KITLG, KLF10, KLF2, KLF4, KLF5, KLF6, KLF7, KLK6, KLK8, KNSTRN, KRT14, KRT16, KRT17, KRT18, KRT19, KRT4, KRT5, KRT7, KRT8, KRT81, KTN1, LAD1, LALBA, LAMA3, LAMB3, LAMC2, LBP, LCN2, LCP1, LCP2, LDHA, LDHB, LGALS1, LGALS3, LIF, LIG1, LIMA1, LMNA, LMNB1, LMO4, LMO7, LMOD1, LST1, LTB, LTBP1, LTF, LURAP1L, LY6D, LY6E, LYAR, LYPD3, MACC1, MAD2L1, MAF, MAFB, MAFF, MAL2, MANF, MAP1B, MAP2, MAP2K3, MAPK13, MARCKS, MARCKSL1, MAST4, MCM3, MCM5, MCM6, MCM7, MDK, MET, MFGE8, MGLL, MGP, MGST1, MICAL2, MIS18BP1, MKI67, MLPH, MMP14, MMP2, MOXD1, MPEG1, MRPS6, MSRB1, MT2A, MTHFD2, MTHFD2L, MTSS1, MUC1, MUC15, MUC4, MYADM, MYH11, MYL11, MYL9, MYLK, MYO1B, MYO1G, MYO6, MZB1, NAV2, NAV3, NCAPG, NCF1, NCF2, NCOA7, NDC80, NEDD4L, NEK7, NES, NEURL3, NFIB, NFIX, NFKBIA, NFKBIZ, NGF, NHERF1, NHSL3, NKG7, NME1, NNAT, NOP56, NOXO1, NPDC1, NPM3, NPW, NPY, NRG1, NRTN, NRXN3, NUPR1, NUSAP1, OCLN, ODC1, OGFRL1, OSMR, PALLD, PARD6B, PARP1, PBK, PBX1, PCNA, PDCD1, PDE10A, PDGFA, PDGFB, PDK4, PDLIM1, PDLIM3, PDLIM4, PDLIM5, PDLIM7, PDPN, PELI1, PERP, PFKFB3, PGP, PGR, PHGDH, PHLDA1, PHLDA3, PHYH, PIEZO2, PIK3R1, PIM1, PKP1, PLAC8, PLAT, PLAUR, PLB1, PLEC, PLEK, PLIN2, PLK1, PLK2, PLSCR1, PLSCR2, PLTP, PMAIP1, PMEPA1, PODXL, POLR1G, POSTN, PPL, PPP1R15A, PRC1, PRDX2, PRELP, PRLR, PRNP, PROM1, PRR15L, PRRG4, PRSS22, PRSS23, PSAT1, PSMB8, PSME2, PTGES, PTN, PTP4A1, PTPN7, PTPRE, PTPRF, PTPRK, PTTG1, PTX3, PVALB, PXDC1, PYCARD, QSOX1, RAC2, RACGAP1, RALGDS, RAMP3, RARRES2, RASEF, RASSF1, RBM47, RBP1, RBPMS, RCSD1, RESF1, RGS1, RGS10, RGS2, RHOB, RHOH, RHOJ, RHOU, RHOV, RHPN2, RILPL2, RIN2, RNASE1, RND3, RNF19B, RORA, RPL22L1, RPS27L, RRM1, RRM2, RSPO1, S100A1, S100A10, S100A11, S100A13, S100A16, S100A6, S100A8, S100A9, SAMSN1, SAT1, SBSN, SBSPON, SDC1, SDC4, SDF2L1, SEC11C, SEMA3C, SERPINB5, SERPINE1, SERPINH1, SFN, SGK1, SGMS2, SH2D1A, SH3BGRL3, SH3KBP1, SHISA2, SHROOM3, SLA, SLC12A2, SLC20A1, SLC25A4, SLC25A5, SLC28A3, SLC2A1, SLC38A2, SLC39A14, SLC44A4, SLC5A3, SLC5A8, SLC6A8, SLC7A2, SLCO2A1, SLPI, SMAD1, SMC2, SMC4, SMIM14, SMIM22, SMIM3, SMOX, SMS, SMTN, SNAI2, SOCS2, SOD2, SORBS2, SOX10, SOX4, SOX9, SPARC, SPARCL1, SPC24, SPC25, SPHK1, SPI1, SPINT1, SPINT2, SPNS2, SPP1, SPRY2, SPTSSA, SQSTM1, SRF, SRGN, SRI, SRM, SRSF3, SRXN1, STARD10, STC2, STMN1, STX11, STX3, SYNE4, TACC3, TACSTD2, TAGLN, TBX3, TENM2, TESC, TF, TFAP2A, TFAP2B, TFAP2C, TGFB2, TGFB3, TGFBI, TGM2, THBS1, THY1, TIMP1, TIMP3, TINAGL1, TIPARP, TJP2, TJP3, TK1, TLCD4, TM4SF1, TMC4, TMCC3, TMED3, TMEM158, TMEM176A, TMEM176B, TMSB4X, TNF, TNFAIP2, TNFAIP8, TNFRSF12A, TNFRSF18, TNFRSF21, TNFRSF4, TNFRSF9, TNIP3, TNNC2, TNNI2, TNNT3, TNS4, TOB1, TOP2A, TP63, TPH1, TPM1, TPM2, TPPP3, TPX2, TRAF1, TRAT1, TRIB1, TRIM2, TRIM29, TRIM47, TRPS1, TSC22D1, TSC22D3, TSHZ2, TSPAN1, TSPAN13, TUBA1B, TUBA4A, TUBB, TUBB2A, TUBB2B, TUBB4B, TUBB6, TXNDC17, TXNIP, TXNRD1, TYMS, TYROBP, UAP1, UBC, UBD, UBE2C, UBE2S, UBE2T, UCP2, UHRF1, UPK3A, USP43, VASN, VEGFA, VIM, VMP1, VWA1, WEE1, WFDC12, WFDC2, WIF1, WNT10A, WNT4, WNT5B, WNT7B, XBP1, YWHAH, ZC3H12A, ZC3HAV1, ZFP36, ZFP36L1, ZFP36L2, ZNF703, ZWINT

Column: 10911_2021_9486_MOESM7_ESM.xlsx-hEC_Markers-Unnamed_0
Caption: of gene signatures that defined each of the epithelial clusters (Fig. 5C, Supplementary File **S7**)  Supplementary file7 (XLSX 223 KB)
Genes (2181): A2M, AAMDC, ABCB1, ABCC3, ABCD3, ABCF2, ABHD2, ABI1, ABL2, ACAA2, ACADSB, ACBD3, ACSL3, ACSL4, ACTA2, ACTB, ACTG1, ACTG2, ACTN1, ACTN4, ACTR2, ACTR3, ADAM10, ADAM17, ADAM9, ADAMTS1, ADAMTS5, ADCY1, ADGRA3, ADH5, ADIRF, ADM, ADRB2, AEBP1, AEBP2, AFDN, AFF1, AFF3, AGPS, AGR2, AGR3, AHCYL1, AHDC1, AHI1, AHR, AIG1, AIRIM, AK5, AKAP1, AKAP13, AKAP9, AKIRIN1, ALCAM, ALDH1A3, ALDH2, ALDH3A2, ALDH7A1, ALDOA, ALKBH2, AMD1, AMIGO2, AMOTL1, AMOTL2, ANAPC11, ANGPTL2, ANGPTL7, ANKRD11, ANKRD12, ANKRD26, ANKRD28, ANKRD29, ANKRD30A, ANKRD36C, ANKRD37, ANO1, ANP32B, ANP32E, ANPEP, ANTXR1, ANXA1, ANXA11, ANXA2, ANXA3, ANXA5, ANXA6, AOPEP, APBB2, APC, APEX1, APLP2, APMAP, APOC1, APOE, APOL2, APOL6, APP, APPL1, APRT, AQP1, AQP3, AR, ARC, AREG, ARF4, ARF6, ARGLU1, ARHGAP10, ARHGAP12, ARHGAP23, ARHGAP25, ARHGAP26, ARHGAP29, ARHGAP32, ARHGAP5, ARHGEF12, ARHGEF28, ARHGEF35, ARHGEF38, ARHGEF5, ARID5B, ARL13B, ARL3, ARL4A, ARL4C, ARL4D, ARL5A, ARL6IP5, ARMC8, ARMCX3, ARPC2, ARPC3, ARPC5, ARPC5L, ARRDC3, ARSJ, ASAH1, ASAP1, ASNS, ASPH, ASS1, ASXL1, ATF3, ATF4, ATF6, ATOSA, ATOX1, ATP13A3, ATP1A1, ATP1B1, ATP1B3, ATP2A2, ATP2B1, ATP5F1C, ATP5IF1, ATP5MC2, ATP5ME, ATP5MJ, ATP5MK, ATP6V0B, ATP6V0E1, ATP6V1G1, ATP8B1, ATXN7, AVEN, AXL, AZGP1, B2M, BACE2, BACH1, BACH2, BAG1, BAG3, BAMBI, BARX2, BASP1, BATF, BAZ1A, BAZ2B, BBC3, BBLN, BBOX1, BCAM, BCAP29, BCL2A1, BCL2L11, BCL3, BCL6, BCLAF1, BDP1, BEX2, BEX3, BHLHE41, BICD1, BID, BIRC2, BIRC3, BLOC1S1, BLVRB, BMAL2, BMP2K, BNC1, BNIP3L, BOC, BORCS5, BPTF, BRD2, BRINP2, BRIX1, BST2, BTG1, BTG2, BUB3, BZW1, BZW2, C12orf57, C16orf89, C1GALT1, C1QBP, C1R, C1orf122, C1orf52, C2CD4A, C2CD4B, C2orf69, C3orf52, C6orf141, C6orf62, CA12, CA2, CACNA1D, CACUL1, CADM1, CADPS2, CALD1, CALM1, CALM2, CALML3, CALML5, CALU, CAMK2B, CAMK2N1, CAMSAP2, CAPG, CAPN12, CAPN8, CARD19, CARHSP1, CAV1, CAV2, CAVIN1, CAVIN2, CBR1, CBX4, CCDC12, CCDC170, CCDC186, CCDC47, CCDC50, CCDC6, CCDC71L, CCDC74A, CCDC85B, CCL2, CCL20, CCL28, CCN1, CCN2, CCND1, CCND2, CCND3, CCNH, CCNI, CCNL1, CCNY, CCT2, CCT3, CCT4, CD14, CD151, CD164, CD200, CD2AP, CD44, CD46, CD47, CD55, CD59, CD74, CD81, CD82, CD9, CDC37L1, CDC42, CDC42EP1, CDC42EP3, CDC42EP5, CDC42SE1, CDC50B, CDH1, CDH3, CDKN1A, CDKN1C, CDKN2AIP, CDKN3, CDO1, CDR2, CDV3, CEBPB, CEBPD, CEBPG, CEBPZ, CEMIP2, CENPU, CEP15, CERS4, CETN2, CFAP97, CFB, CFLAR, CHAC1, CHCHD2, CHD1, CHD2, CHI3L1, CHI3L2, CHIC2, CHKA, CHL1, CHMP2B, CHMP4B, CHMP5, CHPT1, CHSY1, CIB1, CIRBP, CITED1, CITED2, CITED4, CKS2, CLCF1, CLDN1, CLDN11, CLDN3, CLDN4, CLDN6, CLDN8, CLDND1, CLIC1, CLIC4, CLIC6, CLIP1, CLMP, CLSTN2, CLTB, CLU, CMBL, CMC2, CMIP, CMPK1, CMTM3, CMTM7, CMTM8, CMYA5, CNBP, CNIH4, CNKSR3, CNN1, CNN2, CNN3, COBLL1, COL14A1, COL16A1, COL17A1, COL18A1, COL4A1, COL4A2, COL4A5, COL6A1, COL6A2, COMMD6, COPS9, COTL1, COX4I1, COX6B1, COX6C, COX7A1, COXFA4L3, CP, CPE, CPNE8, CPSF6, CRABP1, CRABP2, CRACR2B, CREB3L4, CREB5, CREBRF, CREBZF, CREM, CRIM1, CRIP1, CRIP2, CRK, CROT, CRY1, CRYAB, CSGALNACT2, CSNK1A1, CSNK1D, CSNK1E, CSRNP1, CSRP1, CSRP2, CST3, CSTA, CTBP2, CTNNAL1, CTNNB1, CTR9, CTSC, CTSL, CTSS, CTSV, CXADR, CXCL1, CXCL14, CXCL16, CXCL2, CXCL3, CXCL5, CXCL8, CYB5A, CYB5R1, CYBRD1, CYC1, CYCS, CYLD, CYP1B1, CYP24A1, CYP4X1, CYSTM1, DACH1, DAPP1, DBF4, DBI, DCAF13, DCAF16, DCPH1, DCTPP1, DCUN1D5, DCXR, DDIT3, DDIT4, DDT, DDX10, DDX18, DDX21, DDX24, DDX39A, DDX3X, DDX5, DDX56, DEGS1, DEGS2, DENND2C, DENND5A, DEPP1, DESI1, DESI2, DHCR24, DHX33, DHX36, DICER1, DIMT1, DIPK2A, DIRAS3, DIXDC1, DKC1, DKK3, DLG5, DLK2, DLL1, DMD, DMKN, DNAJA1, DNAJA2, DNAJB1, DNAJB6, DNAJB9, DNAJC1, DNAJC12, DNAJC15, DNAJC3, DNALI1, DNM1L, DNTTIP1, DNTTIP2, DOCK8, DOK5, DPH2, DPYSL2, DPYSL3, DRAP1, DRC9, DSC2, DSC3, DSEL, DSG2, DSG3, DST, DTD1, DTNA, DUSP1, DUSP10, DUSP14, DUSP2, DUSP23, DUSP4, DUSP5, DUSP6, DUSP7, DYNC1I2, DYNLL1, DYNLRB1, DYNLT1, DYNLT3, ECE1, ECE2, ECRG4, EDIL3, EDNRA, EEF1A1, EEF1B2, EEF1E1, EEF2, EEIG1, EFEMP1, EFHD1, EFNA1, EFNA5, EGFR, EGLN3, EGR1, EGR2, EGR3, EHD4, EHF, EIF1, EIF1AX, EIF2S1, EIF3A, EIF3B, EIF3D, EIF3E, EIF3F, EIF3G, EIF3H, EIF3J, EIF3L, EIF4A1, EIF4A2, EIF4A3, EIF4E, EIF4EBP1, EIF4G1, EIF4G2, EIF5, EIF5A, EIF5B, ELAPOR1, ELF3, ELF5, ELK3, ELL2, ELOVL5, ELP2, EMP1, EMP2, EMP3, ENO1, ENPP1, EOGT, EPAS1, EPB41L2, EPCAM, EPHX1, EPOP, EPRS1, ERBB2, ERBB4, EREG, ERF, ERG, ERICH3, ERLEC1, ERN1, ERO1A, ERP29, ERRFI1, ESF1, ESR1, ETF1, ETS1, ETS2, ETV1, ETV3, EVA1B, EVA1C, EVL, EXOSC4, EXOSC6, EZR, F11R, F3, FABP3, FABP5, FABP7, FAM107B, FAM120AOS, FAM162A, FAM184A, FAM199X, FAM204A, FAM241A, FAM3B, FAM91A1, FARP1, FAS, FASTKD2, FAT1, FAU, FBL, FBLN1, FBLN5, FBP1, FBXL3, FBXO2, FBXO32, FERMT2, FGD3, FGF2, FGFBP1, FGFR1, FGFR2, FGFRL1, FHL2, FHL3, FHOD3, FILIP1L, FIP1L1, FJX1, FKBP11, FKBP1A, FKBP2, FLNA, FLNB, FLOT1, FMN1, FMNL2, FMOD, FNDC3A, FNDC3B, FNDC4, FOLR1, FOS, FOSB, FOSL1, FOSL2, FOXA1, FOXO1, FOXO3, FOXP1, FRMD6, FRZB, FSCN1, FST, FSTL1, FTH1, FTL, FUBP1, FUS, FXYD5, FYN, FZD1, FZD7, FZD8, G0S2, G3BP1, G3BP2, GABPB1, GABRP, GADD45A, GADD45B, GAL, GALNT1, GALNT10, GALNT6, GALNT7, GAN, GAPDH, GARRE1, GART, GAS1, GAS6, GASK1B, GATA3, GATA6, GBP1, GBP2, GBP3, GCLM, GCNT2, GDF15, GEM, GFM1, GFOD1, GFPT1, GFRA1, GGCT, GIGYF2, GIPC1, GJA1, GJB2, GK, GKAP1, GLI3, GLIPR1, GLIPR2, GLIS3, GLRX5, GLS, GLT8D2, GLUL, GMPS, GNAI1, GNAS, GNB4, GNG12, GNG5, GNL2, GNL3, GOLGA2, GOLGA4, GOLGB1, GOLIM4, GOLM1, GPATCH4, GPC1, GPC3, GPM6B, GPNMB, GPR87, GPRC5A, GRAMD2B, GRP, GRPEL1, GRWD1, GSN, GSPT1, GSTA1, GSTM3, GTF2F2, GTF2H5, GTF3A, GTF3C6, GTPBP4, GUCY1A1, GUK1, GYPC, H1-0, H1-4, H2AJ, H2AX, H2AZ1, H2AZ2, H3-3B, HACD3, HADHA, HAP1, HAPLN3, HAS3, HBEGF, HDGF, HEBP2, HECTD2, HEG1, HELLS, HERC4, HERPUD1, HES1, HES4, HEXIM1, HIF1A, HIGD1A, HINT1, HIVEP1, HLA-B, HLA-C, HLA-DRB1, HLA-E, HMG20B, HMGA1, HMGB1, HMGB2, HMGB3, HMGCS2, HMGN1, HMGN3, HMOX2, HNMT, HNRNPA0, HNRNPA1, HNRNPA2B1, HNRNPAB, HNRNPC, HNRNPD, HNRNPDL, HNRNPF, HNRNPH1, HNRNPH3, HNRNPM, HNRNPU, HOMER1, HOXB2, HP1BP3, HSBP1, HSBP1L1, HSD17B7, HSP90AA1, HSP90AB1, HSPA12A, HSPA1A, HSPA1B, HSPA4L, HSPA5, HSPA8, HSPA9, HSPB1, HSPB8, HSPD1, HSPE1, HTRA1, HYCC1, IBTK, ICAM1, ID1, ID2, ID3, ID4, IDH3A, IER2, IER3, IER5, IER5L, IFFO2, IFI16, IFI27L2, IFITM2, IFITM3, IFNAR2, IFNGR2, IFRD1, IFT25, IGF2BP2, IGFBP2, IGFBP3, IGFBP4, IGFBP5, IGFBP6, IGSF1, IKBIP, IL17B, IL17RB, IL32, IL6ST, ILF2, IMP3, IMP4, IMPDH2, ING1, ING2, INHBA, INPP4B, INTS6, IPO5, IPO7, IRX1, IRX2, IRX3, IRX4, ISCA1, ISCU, ISG20, ITGA2, ITGA3, ITGA6, ITGAV, ITGB1, ITGB4, ITGB6, ITGB8, ITGBL1, ITIH5, ITM2A, ITM2B, ITPKC, ITPR1, ITPRIP, ITPRIPL2, JAK1, JAM3, JMJD6, JPH2, JPT1, JUN, JUNB, JUND, JUP, KANK1, KAZN, KCMF1, KCNK1, KCNK6, KCNMA1, KCNMB1, KCTD1, KCTD12, KCTD6, KDM4B, KDM5B, KDSR, KHDRBS3, KIAA0040, KIAA1217, KIF16B, KIF1B, KIF21A, KIF5B, KIF9, KIT, KLC3, KLF10, KLF16, KLF4, KLF5, KLF6, KLHL13, KLHL2, KLHL21, KLHL29, KLHL42, KLHL7, KLK5, KLK6, KLK7, KMT2E, KMT5A, KPNA1, KPNA4, KPNB1, KRT10, KRT14, KRT15, KRT16, KRT17, KRT18, KRT19, KRT23, KRT5, KRT6B, KRT7, KRT8, KRT81, KRTCAP2, KRTCAP3, KTN1, LAD1, LAMA3, LAMB3, LAMC1, LAMC2, LAMP2, LAPTM4B, LARP1B, LARP4, LARS1, LASP1, LATS2, LAYN, LBH, LCA5, LCN2, LCP1, LDHA, LDHB, LDLR, LEMD3, LGALS1, LGALS3, LGALSL, LGR4, LHFPL6, LIF, LIFR, LIMA1, LIMCH1, LIMK2, LIMS1, LIPH, LMAN1, LMCD1, LMNA, LMO4, LMO7, LMOD1, LONRF1, LONRF3, LOX, LPCAT2, LPIN1, LPP, LRBA, LRCH1, LRG1, LRIG1, LRP2, LRP5, LRRC59, LRRC75A, LRRC8A, LRRC8C, LRRFIP1, LRRFIP2, LSG1, LSM4, LTBP2, LTF, LURAP1L, LUZP1, LY6E, LY6K, LYAR, LYN, MACC1, MACF1, MACROH2A1, MAF, MAFB, MAFF, MAGED2, MAGI3, MAGOH, MAL2, MAML2, MANF, MAOB, MAP1B, MAP1LC3A, MAP1LC3B, MAP2K3, MAP3K1, MAP3K13, MAP3K20, MAP3K8, MAP4, MAP4K3, MAP4K4, MAPK8, MAPKAPK2, MAPRE1, MAPT, MARCKSL1, MARS2, MAST4, MAT2A, MATN2, MBD2, MBNL1, MBNL2, MCAM, MCL1, MDK, MEAF6, MED21, MEF2A, MESP1, METAP1, METAP2, MEX3C, MFGE8, MFHAS1, MFSD2A, MGAT1, MGAT4A, MGLL, MGME1, MGP, MGST1, MIA, MICAL2, MIDEAS, MIF, MIMS1, MIMS2, MINDY2, MIPOL1, MKNK2, MLF1, MLPH, MLXIP, MME, MMP2, MMP7, MNT, MORF4L2, MPHOSPH10, MPHOSPH6, MPP7, MPZL1, MPZL2, MRAS, MRFAP1, MRPL15, MRPL32, MRPL41, MRPL51, MRPS10, MRPS15, MRTO4, MS4A7, MSI2, MSMO1, MSN, MSRB2, MSRB3, MT-CO2, MT-ND4, MT-ND5, MT-ND6, MT1A, MT1E, MT1F, MT1M, MT1X, MT2A, MTCH1, MTDH, MTHFD2, MTHFD2L, MTUS1, MUC1, MUC15, MUCL1, MX1, MXD1, MXRA8, MYBPC1, MYC, MYG1, MYH11, MYH9, MYL12A, MYL12B, MYL6, MYL9, MYLIP, MYLK, MYO10, MYO1B, MYO1E, MYO6, MZT2A, N4BP2L2, NAA10, NAA15, NAA50, NABP1, NACA, NAMPT, NAP1L1, NAP1L2, NASP, NAV2, NCALD, NCBP2, NCKAP5L, NCOA7, NCOR1, NCS1, NDFIP2, NDRG2, NDUFA3, NDUFA6, NDUFAF2, NDUFC2, NDUFS5, NDUFS6, NECTIN2, NECTIN4, NEDD4L, NEDD9, NEK10, NES, NETO2, NEXN, NFASC, NFAT5, NFATC1, NFATC2, NFIA, NFIB, NFIC, NFIX, NFKBIA, NFKBIZ, NGFR, NHERF1, NHERF2, NIBAN1, NIBAN2, NICOL1, NINJ1, NIP7, NIPA2, NIT2, NME1, NNMT, NOB1, NOC2L, NOC3L, NOCT, NOL10, NOLC1, NOM1, NOP10, NOP14, NOP16, NOP53, NOP56, NOP58, NOTCH4, NOVA1, NPC2, NPM1, NPTN, NPY1R, NQO1, NR1D2, NR3C1, NR4A1, NR4A2, NR4A3, NRG1, NRIP1, NRIP3, NRP2, NRXN1, NT5C3A, NT5DC3, NTF3, NTN4, NTRK2, NUCB2, NUCKS1, NUCLEOLIN, NUDT11, NUDT4, NUFIP1, NUFIP2, NUPR1, NUS1, NXF1, NXN, NXT1, OAZ1, OCIAD2, ODC1, OFD1, OGFRL1, OSBPL8, OSER1, OST4, OSTC, OTUD4, OVOL1, OXTR, P3H2, P4HB, PA2G4, PABPC1, PABPC4, PAIP2, PAK1IP1, PAK2, PALLD, PALM2AKAP2, PALMD, PANK3, PARD6B, PARP14, PATJ, PAWR, PBDC1, PBX1, PBX3, PCDH7, PCF11, PCGF5, PCM1, PCSK7, PCYOX1, PDCD11, PDCD5, PDE4B, PDE4C, PDGFA, PDIA3, PDK4, PDLIM1, PDLIM3, PDLIM4, PDLIM5, PDLIM7, PDP1, PDZK1, PDZK1IP1, PEAK1, PEBP1, PEG10, PELI1, PER2, PERP, PEX11A, PFDN2, PFDN5, PFKFB3, PFN1, PGM2L1, PGM3, PGP, PGR, PGRMC1, PGRMC2, PHC2, PHF20, PHGDH, PHGR1, PHLDA1, PHLDA2, PHLDA3, PHLDB2, PI15, PI3, PICALM, PIEZO2, PIGR, PIK3R1, PIM3, PIP, PITHD1, PITPNB, PITPNC1, PKD2, PKIB, PKNOX1, PLAAT3, PLAAT4, PLAGL2, PLAT, PLAU, PLAUR, PLCB1, PLCL1, PLEKHA4, PLEKHA5, PLEKHO1, PLEKHS1, PLGRKT, PLIN2, PLK2, PLK3, PLP2, PLPP1, PLPP2, PLPP3, PLPP5, PLS3, PLXDC2, PM20D2, PMAIP1, PML, PMP22, PMPCA, PNO1, PNPT1, PNRC1, PNRC2, PODXL, POLB, POLE3, POLR1B, POLR1D, POLR1E, POLR1F, POLR1G, POLR2A, POLR2L, POMP, POP1, POSTN, PPA1, PPDPF, PPFIA1, PPFIBP1, PPM1G, PPP1CB, PPP1CC, PPP1R10, PPP1R12A, PPP1R12B, PPP1R14A, PPP1R14B, PPP1R14C, PPP1R15A, PPP1R15B, PPP1R1B, PPP2CB, PPP2R2A, PPP4R3B, PPP4R4, PPRC1, PRDM1, PRDX1, PRDX2, PRDX3, PRDX6, PRELID1, PREX1, PRKAR1A, PRKCE, PRLR, PRMT1, PRMT9, PRNP, PROM1, PROS1, PRP4K, PRPF38B, PRPF40A, PRPS1, PRR4, PRR7, PRRC2A, PRSS22, PRSS23, PRSS8, PSAP, PSAT1, PSMA3, PSMA7, PSMD13, PSMD8, PSMG1, PTDSS1, PTGR1, PTGS2, PTHLH, PTMA, PTMS, PTN, PTP4A1, PTP4A2, PTPN14, PTPN2, PTPRE, PTPRK, PTPRZ1, PTRHD1, PUF60, PUM1, PUM3, PXDC1, PYGL, QKI, QSOX1, RAB10, RAB11FIP1, RAB11FIP5, RAB21, RAB27B, RAB2A, RAB30, RAB32, RAB3IP, RAB4A, RAB5A, RAB7A, RAB9A, RABEP1, RACK1, RALGDS, RALGPS2, RAN, RAP1B, RAP2B, RARRES1, RARRES2, RASAL2, RASD1, RASEF, RASGEF1A, RASGEF1B, RASSF1, RASSF6, RASSF8, RBBP8, RBM19, RBM22, RBM3, RBM33, RBM47, RBM8A, RBMS1, RBMS3, RBMX, RBP7, RBPMS, RCAN1, RCL1, REEP5, RELA, RELB, RELT, RERE, RESF1, RETREG1, REXO2, RFK, RGCC, RGS16, RGS2, RHEB, RHOB, RHOBTB3, RIF1, RIOK1, RIOK3, RIPK2, RLF, RNASE7, RNASET2, RND1, RND3, RNF152, RNF19B, RNF217, RNF223, RNF7, RNPS1, ROCK2, ROPN1, ROPN1B, RPL10, RPL10A, RPL11, RPL12, RPL13, RPL13A, RPL14, RPL15, RPL18, RPL18A, RPL19, RPL21, RPL22, RPL22L1, RPL23, RPL23A, RPL24, RPL26, RPL27, RPL27A, RPL28, RPL29, RPL3, RPL30, RPL31, RPL32, RPL34, RPL35, RPL35A, RPL36, RPL37, RPL37A, RPL38, RPL39, RPL4, RPL41, RPL5, RPL6, RPL7, RPL7A, RPL7L1, RPL8, RPL9, RPLP0, RPLP1, RPLP2, RPS10, RPS11, RPS12, RPS13, RPS14, RPS15, RPS15A, RPS16, RPS18, RPS19, RPS2, RPS20, RPS21, RPS23, RPS24, RPS25, RPS27, RPS27A, RPS27L, RPS28, RPS29, RPS3, RPS3A, RPS4X, RPS5, RPS6, RPS6KA3, RPS7, RPS8, RPS9, RPSA, RRAGD, RRAS2, RRBP1, RRP1, RRP15, RRP9, RRS1, RSL1D1, RSL24D1, RSRC2, RSRP1, RTN1, RTN4, RUNDC1, RUNX1, RYBP, S100A1, S100A10, S100A11, S100A14, S100A16, S100A2, S100A6, S100A8, S100A9, S100B, SAA1, SAA2, SACK1B, SAE1, SAMD4A, SAMD5, SARAF, SAT1, SAV1, SBDS, SBSPON, SC5D, SCAND1, SCARB2, SCARF2, SCCPDH, SCGB1D2, SCGB2A2, SCGB3A1, SCPEP1, SCUBE2, SDC1, SDC4, SDE2, SDF2L1, SDF4, SDR16C5, SEC14L1, SEC14L2, SEC61G, SEC62, SECISBP2, SELENOK, SELENOP, SELENOS, SEMA3C, SEMA4A, SEMA4B, SEMA5A, SENP5, SERBP1, SERF2, SERINC3, SERP1, SERPINA1, SERPINA3, SERPINB5, SERPINE1, SERPINE2, SERPINF1, SERPINH1, SERPINI1, SERTAD1, SERTAD2, SERTAD3, SESTD1, SET, SETBP1, SEZ6L2, SFMBT2, SFN, SFPQ, SFRP1, SGCE, SGK1, SGK3, SGMS2, SGPP2, SGTA, SH3BGRL, SH3BGRL3, SH3BP4, SH3BP5, SH3PXD2A, SH3RF1, SH3YL1, SHB, SHC1, SHROOM3, SIK1, SIK3, SINHCAF, SIPA1L1, SIRT1, SKAP2, SKI, SKIL, SKP1, SLC12A2, SLC16A1, SLC19A2, SLC1A5, SLC20A1, SLC25A24, SLC25A3, SLC25A32, SLC25A33, SLC25A37, SLC28A3, SLC30A4-AS1, SLC34A2, SLC35F2, SLC35F3, SLC38A1, SLC38A2, SLC39A14, SLC39A6, SLC39A7, SLC39A8, SLC3A2, SLC40A1, SLC41A1, SLC44A1, SLC4A7, SLC5A6, SLC6A14, SLC6A8, SLC7A2, SLC7A5, SLC7A8, SLC9A1, SLFN13, SLFN5, SLK, SLMAP, SLPI, SMAD3, SMAP2, SMC5, SMCO4, SMIM14, SMIM22, SMNDC1, SMS, SMTN, SMURF2, SNAI2, SNCA, SNCG, SNORC, SNRPB, SNRPD2, SNTB2, SNU13, SNX18, SNX9, SOCS2, SOCS3, SOD1, SOD2, SON, SORBS1, SORBS2, SORL1, SOS2, SOWAHC, SOX4, SOX9, SPARC, SPARCL1, SPATA2L, SPCS1, SPDEF, SPEN, SPHK1, SPINT2, SPON1, SPOP, SPOPL, SPRED1, SPRED2, SPRY2, SPTAN1, SPTSSA, SQLE, SQOR, SRCAP, SRGAP1, SRGN, SRI, SRM, SRP14, SRP54, SRP72, SRPK1, SRPK2, SRPRA, SRRM1, SRRM2, SRRT, SRSF1, SRSF11, SRSF2, SRSF3, SRSF4, SRSF7, SRSF8, SSBP2, SSPN, SSR3, ST6GALNAC2, ST8SIA2, STAC2, STARD10, STARD13, STC1, STC2, STEAP4, STIP1, STK17A, STK17B, STK26, STK3, STK38L, STMN1, STOM, STRAP, STX11, STX12, STX5, SUB1, SULF1, SUN2, SVIL, SVIP, SYNCRIP, SYNE1, SYNJ2, SYNM, SYNPO2, SYS1, SYT8, SYTL2, SYTL4, TACC1, TACSTD2, TAF13, TAF1D, TAF4B, TAF9, TAGLN, TANC2, TARDBP, TARS1, TASOR2, TAX1BP1, TBC1D8, TBC1D9, TBX3, TCEA3, TCEAL1, TCEAL3, TCEAL4, TCEAL7, TCEAL9, TCIM, TCN1, TDG, TENM2, TENT5C, TES, TESC, TEX2, TFAP2A, TFAP2B, TFAP2C, TFCP2L1, TFF1, TFF3, TFPI, TFPI2, TGFB1I1, TGFB3, TGFBR1, TGFBR2, TGFBR3, TGIF1, TGM2, TGOLN2, TGS1, THBS1, THSD4, THUMPD2, THY1, TIAM1, TICAM1, TIMM13, TIMM17A, TIMM8A, TIMP1, TIMP2, TIMP3, TINAGL1, TIPARP, TJP1, TJP2, TKT, TLE1, TLE3, TLE4, TLN1, TLR2, TM4SF1, TM4SF18, TM9SF3, TMBIM4, TMBIM6, TMC5, TMCO1, TMED10, TMED5, TMEM106C, TMEM14B, TMEM165, TMEM217, TMEM237, TMEM267, TMEM40, TMEM45B, TMEM50A, TMEM51, TMEM59, TMOD3, TMSB10, TMSB4X, TMTC1, TNC, TNF, TNFAIP2, TNFAIP3, TNFAIP8, TNFRSF10D, TNFRSF11B, TNFRSF12A, TNFSF10, TNFSF12, TNIK, TNIP1, TNIP3, TNS4, TOB1, TOMM40, TOMM7, TOP1, TOR1AIP1, TOX3, TP53RK, TP63, TPBG, TPD52, TPD52L1, TPM1, TPM2, TPM3, TPM4, TPRG1, TPST1, TPT1, TRA2B, TRAF4, TRAPPC10, TRIM2, TRIM29, TRIP6, TRIT1, TRMT10C, TRMT11, TRMT9B, TRNP1, TRPS1, TSC22D1, TSC22D3, TSHZ2, TSLP, TSPAN1, TSPAN13, TSPAN15, TSPAN5, TSPAN6, TSPO, TSPYL2, TSR1, TSTD1, TTC6, TTYH1, TUBA1A, TUBA1B, TUBA1C, TUBB, TUBB2A, TUBB2B, TUBB4B, TUBB6, TXLNG, TXN, TXNDC17, TXNIP, TXNL1, TXNRD1, TYMP, U2AF1, UBA2, UBA52, UBASH3B, UBC, UBE2D3, UBE2G2, UBE2H, UBE2N, UBE2S, UBE3A, UBTF, UCHL3, UCK2, UCP2, UGCG, UGDH, UGP2, ULBP2, UQCR10, UQCR11, UQCRFS1, UQCRH, URB1, USP10, USP12, USP31, USP32, USP36, USP47, USP53, USP7, UTP11, UTP18, UTP3, UTRN, UXT, VAMP8, VAV3, VDAC1, VDAC2, VDR, VEGFA, VGLL3, VIM, VIRMA, VMP1, VNN1, VPS13C, VPS37B, VPS4B, VSNL1, VTCN1, WAC, WASL, WBP1L, WDR3, WDR36, WDR43, WDR74, WFDC2, WIF1, WLS, WSB1, WTAP, WTIP, WWC1, WWC2, WWC3, WWTR1, XBP1, XPR1, XRCC5, YBX1, YBX3, YES1, YPEL2, YRDC, YTHDF2, YWHAB, YWHAE, YWHAG, YWHAH, YWHAQ, YWHAZ, ZBED3, ZBTB16, ZBTB21, ZC2HC1A, ZC3H12C, ZC3H6, ZCCHC17, ZCCHC2, ZFC3H1, ZFP36, ZFP36L1, ZFP36L2, ZG16B, ZMAT3, ZMYND19, ZNF100, ZNF106, ZNF143, ZNF292, ZNF331, ZNF503, ZNF593, ZNF644, ZNF670, ZNF706, ZNF711, ZNF791, ZNF800, ZNF91, ZNRF2, ZPR1
